Source: Rummagene, which extracts columns of genes from supplementary tables. Genes are given as human symbols even where the study used another organism, and not in the table's order.

Genes (2397): AARD ABCA10 ABCA12 ABCA13 ABCA3 ABCA5 ABCA6 ABCA8 ABCA9 ABCB1 ABCB11 ABCB5 ABCB6 ABCC1 ABCC2 ABCC8 ABCD2 ABCG2 ABHD12B ABHD3 ABI3BP ABTB3 ACADL ACADS ACAN ACAT1 ACBD7 ACHE ACKR1 ACKR2 ACOXL ACSM1 ACSM3 ACSM4 ACSM5 ACTG2 ACTL8 ACVRL1 ADA2 ADAM12 ADAM28 ADAM33 ADAMDEC1 ADAMTS12 ADAMTS17 ADAMTS18 ADAMTS19 ADAMTS2 ADAMTS4 ADAMTSL1 ADAMTSL3 ADCY2 ADCY5 ADCYAP1R1 ADD2 ADGB ADGRB3 ADGRD1 ADGRG4 ADGRL3 ADGRV1 ADH1B ADH1C ADHFE1 ADORA3 ADRA1A ADRA2C ADRB1 ADRB2 ADRB3 ADRM1 ADSS1 ADTRP AFF2 AFF3 AGMAT AGR3 AGT AGTR1 AHCY AHCYL2 AICDA AJUBA AK4 AK5 AKAP17A AKAP19 AKAP5 AKAP6 AKAP7 AKR1B10 AKR1C4 ALDH1L1 ALDH4A1 ALK ALKAL1 ALOX12B ALPI AMER3 AMN AMPD1 AMY2B ANG ANGPTL1 ANGPTL5 ANGPTL7 ANK2 ANKFN1 ANKRD13B ANKRD20A1 ANKRD33B ANKRD35 ANKS1B ANLN ANO1 ANO5 ANO7 ANOS1 ANPEP ANXA13 AOC1 AOC3 AP3B2 APBA1 APCDD1 APELA APLN APLP1 APOBEC1 APOBEC3A APOBR APOD APOE APOLD1 AQP2 AQP7 AQP8 AQP9 AR ARHGAP11A ARHGAP20 ARHGAP36 ARHGAP44 ARHGEF19 ARHGEF25 ARID3A ARID3C ARK2C ARL14 ARMH1 ARPP21 ARSJ ART3 ARX ASAP3 ASB18 ASB2 ASB5 ASB9 ASCL1 ASCL2 ASF1B ASGR1 ASIP ASMTL ASPA ASPHD1 ASPM ASTN1 ASXL3 ATAD2 ATAD3A ATAD5 ATCAY ATG9B ATOH1 ATP11A ATP13A4 ATP1A2 ATP1B2 ATP2A3 ATP6V0D2 ATP6V1C2 ATP8A1 ATP8A2 ATP8B1 ATRNL1 AUNIP AURKA AURKB AVPR1B AXIN2 AZGP1 B3GALT1 B3GALT5 B3GNT6 B3GNT7 B4GALNT1 B4GALNT2 B4GALNT4 BAALC BAAT BACH2 BAIAP3 BANK1 BARX2 BBOX1 BCAS1 BCHE BCL2 BCL2L12 BEND4 BEND5 BEST2 BEST4 BEX1 BEX4 BGN BHLHA15 BHMT2 BIRC5 BLK BLM BLNK BMAL2 BMP3 BMP5 BMP6 BMP7 BOLA2B BOP1 BORA BRCA1 BRCA2 BRINP3 BTBD16 BTBD19 BTLA BTNL3 BTNL8 BUB1 BUB1B BYSL BZW2 C10orf105 C11orf86 C12orf56 C13orf46 C14orf180 C16orf54 C16orf89 C19orf18 C1QL3 C1QTNF12 C1QTNF3 C1QTNF7 C1QTNF9 C1orf115 C1orf210 C20orf203 C2CD4A C2orf72 C5orf34 C6 C6orf15 C7 C8G C8orf88 C9orf43 C9orf50 CA1 CA12 CA2 CA4 CA7 CA9 CABCOCO1 CACNA1A CACNA1B CACNA1F CACNA2D3 CACNG4 CAD CADM2 CADM3 CADPS CALB2 CALCR CALN1 CALY CAMK2B CAMP CAPN13 CAPN9 CARD14 CARTPT CASD1 CASQ1 CASQ2 CASR CATIP CAVIN2 CBFA2T3 CBLN2 CBX2 CBX8 CCBE1 CCDC110 CCDC141 CCDC150 CCDC152 CCDC180 CCDC196 CCDC39 CCDC60 CCDC68 CCDC69 CCDC80 CCDC85A CCDC86 CCL14 CCL19 CCL23 CCL28 CCN4 CCN5 CCN6 CCNA2 CCNB1 CCNB2 CCNE1 CCNF CCNJL CCNO CCNP CCR10 CCR8 CCR9 CCT6A CD163L1 CD177 CD19 CD207 CD209 CD22 CD300LG CD36 CD48 CD79A CD79B CDA CDC20 CDC25A CDC25B CDC42EP5 CDC45 CDC6 CDC7 CDCA3 CDCA5 CDCA7 CDCA8 CDH10 CDH18 CDH19 CDH2 CDH22 CDH23 CDH3 CDHR5 CDK1 CDK5R2 CDK5RAP1 CDKL2 CDKN2B CDO1 CDR2L CDT1 CEACAM16 CEACAM21 CEACAM7 CEBPB CEL CELF5 CELF6 CELSR3 CEMIP CENPA CENPF CENPH CENPI CENPN CENPO CENPW CEP55 CEP72 CERS1 CES3 CFAP157 CFAP161 CFAP54 CFAP65 CFAP77 CFAP91 CFAP97D1 CFB CFD CFH CFL2 CGREF1 CHAC1 CHAD CHADL CHAF1B CHEK1 CHGA CHGB CHI3L1 CHL1 CHODL CHP2 CHRDL1 CHRM1 CHRNA1 CHRNA2 CHRNA3 CHRNA7 CHST4 CHST5 CHST8 CHST9 CHTF18 CIDEA CIDEC CILP CILP2 CIMIP2C CIP2A CITED4 CKAP2 CKAP2L CKB CKMT2 CKS2 CLCA1 CLCA2 CLCA4 CLCNKB CLDN1 CLDN11 CLDN2 CLDN23 CLDN8 CLDN9 CLEC10A CLEC17A CLEC3B CLEC4E CLEC4F CLEC4G CLEC5A CLEC6A CLEC9A CLGN CLIC2 CLIC5 CLIC6 CLMN CLSPN CLSTN2 CLU CLVS2 CLXN CMA1 CMBL CMSS1 CMTM2 CMTM5 CMYA5 CNBD2 CNGA3 CNGB1 CNN1 CNR1 CNR2 CNTN1 CNTN2 CNTN3 CNTN4 CNTNAP3 CNTNAP3B CNTNAP5 COL10A1 COL11A1 COL12A1 COL14A1 COL19A1 COL1A1 COL1A2 COL21A1 COL28A1 COL2A1 COL4A1 COL4A6 COL5A2 COL7A1 COL8A1 COLEC12 COMP CORIN CORO2B CORO6 COX6B2 COXFA4L3 CP CPA4 CPA6 CPAMD8 CPAP CPB1 CPEB1 CPED1 CPLX2 CPM CPNE1 CPNE5 CPNE7 CPNE8 CPXM1 CPXM2 CPZ CR2 CRABP1 CREB3L3 CRHBP CRIP3 CRLF1 CRTAC1 CRYAB CRYBA2 CRYBB1 CRYM CRYZL2P-SEC16B CSE1L CSF2 CSF3 CSMD2 CSRNP3 CST1 CST2 CST4 CTHRC1 CTNNA2 CTNNA3 CTNND2 CTPS1 CTSE CTSG CTSV CTSW CTXND1 CWH43 CXCL1 CXCL10 CXCL11 CXCL12 CXCL2 CXCL3 CXCL5 CXCL6 CXCL8 CXCR1 CXCR2 CXCR5 CYP11A1 CYP19A1 CYP24A1 CYP2B6 CYP2W1 CYP3A4 CYP3A5 CYP4F3 CYP4X1 CYS1 DACH1 DACT3 DAO DBH DBNDD1 DCANP1 DCHS2 DCLK1 DCX DDIAS DDIT4 DDIT4L DDN DDX11 DDX21 DDX27 DEFA5 DEFB4A DENND2C DERL3 DES DGAT2 DHCR7 DHDH DHRS11 DHRS2 DHRS7C DHRS9 DHX34 DIAPH3 DIO2 DIRAS1 DIRAS2 DISP2 DKC1 DKK2 DKK4 DLEU7 DLX4 DMBT1 DMD DMGDH DMRTA1 DNA2 DNAAF9 DNAH17 DNAH2 DNAH5 DNAH9 DNAI4 DNAJC12 DNASE1L3 DNER DNMT3B DPEP1 DPEP2 DPEP3 DPF3 DPH2 DPP10 DPP6 DPT DPY19L2 DPYD DRD2 DRGX DSCAML1 DSCC1 DSEL DSG3 DSG4 DSN1 DTL DTNA DTX1 DUOXA2 DUSP14 DUSP15 DUSP26 DUSP4 DUSP9 DYNC1I1 E2F1 E2F7 E2F8 EAF2 EBF1 ECRG4 ECT2 EDIL3 EDN2 EDN3 EEF1AKMT4 EEPD1 EFCAB5 EFHC2 EFNA5 EGF EGFL6 EGLN3 EIF3B EIF6 ELANE ELAVL3 ELAVL4 ELF5 ELOVL4 EN2 ENAM ENC1 ENDOD1 ENHO ENPP3 ENPP6 ENTPD3 ENTPD5 ENTPD8 ENTREP1 ENTREP2 EPB41L3 EPB41L4A EPHA1 EPHA2 EPHA3 EPHA4 EPHA6 EPHA7 EPHB2 EPHX2 EPHX4 EPOP EPYC ERCC6L EREG ERICH3 ERLN ERN2 ESM1 ESPL1 ESR1 ESR2 ETFDH ETV4 ETV7 EVA1A EVPL EXO1 EXOSC5 EYA2 EZH2 F12 F13A1 F2RL2 F7 FABP2 FABP4 FABP6 FADS6 FAM107A FAM110C FAM111B FAM135B FAM153A FAM161B FAM163A FAM163B FAM177B FAM180B FAM181B FAM3B FAM3D FAM43B FANCA FANCB FANCD2 FANCI FAP FASN FAXDC2 FBXO25 FBXO32 FBXO41 FBXW10B FCER1A FCER2 FCGBP FCGR3A FCGR3B FCN3 FCRL1 FCRL2 FCRL3 FCRL4 FCRLA FDCSP FEN1 FER1L6 FERMT1 FETUB FEV FEZF1 FFAR4 FGF13 FGF14 FGF18 FGF19 FGF9 FGFBP1 FGFBP2 FGFR2 FGFR4 FGFRL1 FGGY FGL2 FHL1 FIBCD1 FIGN FIGNL1 FJX1 FLT3 FMN2 FMO2 FMO5 FNDC1 FNDC10 FOLR2 FOSL1 FOXC1 FOXD3 FOXF2 FOXI2 FOXM1 FOXN1 FOXP2 FOXP3 FOXQ1 FPR1 FPR2 FRAS1 FRMD3 FRMPD4 FRRS1L FRZB FSIP1 FSIP2 FUCA1 FUT1 FUT9 FXYD1 FXYD3 FXYD6 FYB2 GABBR1 GABRA2 GABRB3 GABRD GABRG2 GAL3ST1 GALK1 GALNT12 GALNT13 GALNT17 GALNT5 GAP43 GARIN5A GBP7 GBX2 GCG GCNT2 GCNT3 GCNT4 GCSAM GCSAML GDAP1L1 GDF15 GDF6 GDNF GDPD2 GDPD5 GFI1 GFRA1 GFRA2 GFRA3 GGCT GGT6 GHR GINS1 GINS2 GINS4 GIPR GJB4 GJC3 GLDC GLDN GLIPR2 GLOD5 GLP2R GLRA2 GLYATL1 GLYATL3 GNAL GNAO1 GNG7 GOLGA8M GOLGA8Q GOLGA8T GOLT1A GP2 GPA33 GPAT3 GPER1 GPLD1 GPM6A GPM6B GPNMB GPR119 GPR12 GPR142 GPR143 GPR15 GPR157 GPR15LG GPR162 GPR17 GPR174 GPR20 GPR3 GPR4 GPR75 GPRIN2 GPSM2 GPT GPT2 GPX3 GREM2 GRHL3 GRIA1 GRIA3 GRIK2 GRIK3 GRIK5 GRIN1 GRIN2A GRIN2B GRIN2D GSDMC GSN GSTA1 GSTM2 GSTM5 GSTP1 GTF2IRD1 GTF3A GTSE1 GTSF1 GUCA2A GUCA2B GYG2 GZMB H2AC16 H2AC17 H2AC18 H2AC25 H2AX H2BC15 H2BC17 H2BC26 H3C12 H4C15 HABP2 HAND2 HAP1 HAPLN1 HAPLN3 HAS3 HASPIN HAUS6 HBA1 HBA2 HBB HBD HCAR1 HCAR2 HCN4 HDAC9 HELLS HEMGN HENMT1 HEPACAM2 HES5 HGD HHIP HHLA2 HIGD1A HILPDA HJURP HKDC1 HLA-G HMCN2 HMGA1 HMGA2 HMGB3 HMGCLL1 HMGCS2 HOMER1 HOMER2 HOXA13 HOXB13 HOXB8 HOXD1 HOXD4 HPDL HPGD HPGDS HPSE2 HRCT1 HRK HROB HS3ST2 HS3ST6 HSD11B2 HSD17B2 HSD3B2 HSF2BP HSPA2 HSPB6 HSPB7 HSPD1 HSPH1 HTR1D HTR3A HTR4 HTR7 HYAL4 IBSP ICAM4 IER3 IER5L IFFO2 IFITM1 IFITM3 IFT56 IGF1 IGF2BP1 IGF2BP3 IGFBP1 IGFBP6 IGFN1 IGSF10 IGSF11 IGSF5 IKZF3 IL11 IL11RA IL13RA2 IL17A IL17D IL17REL IL1R2 IL1RAPL2 IL23A IL24 IL37 IL6 IL6R INA INHBA INHBB INKA1 INSL5 INSM1 INTS6L IQANK1 IQCM IQCN IQGAP3 IRAG2 IRF4 IRX2 IRX3 IRX5 ISL1 ISM1 ISX ITGA8 ITGAD ITGB7 ITLN1 ITM2A ITM2C ITPKA JADE3 JAG2 JAM2 JCHAIN JPH2 JPH4 KANK4 KBTBD12 KCNA1 KCNA2 KCNA3 KCNA6 KCNB1 KCNB2 KCNC1 KCNG1 KCNH6 KCNH8 KCNIP4 KCNJ14 KCNJ15 KCNJ16 KCNJ5 KCNJ6 KCNK2 KCNK3 KCNMA1 KCNMB1 KCNN3 KCNQ3 KCNQ5 KCNS1 KCNT2 KCTD12 KDM5D KHDRBS2 KHK KIAA0408 KIAA0513 KIAA1549 KIF11 KIF14 KIF18A KIF18B KIF19 KIF1A KIF20A KIF23 KIF25 KIF26B KIF2C KIF4A KIF4B KIF5A KIF5C KIF6 KIFC1 KIR2DL4 KIR3DL2 KISS1 KIT KLF4 KLF9 KLHL33 KLHL6 KLK1 KLK10 KLK12 KLK15 KLK3 KLK6 KLK7 KLK8 KLRC1 KLRC2 KLRC3 KLRF1 KNL1 KNSTRN KPNA2 KRT12 KRT15 KRT16 KRT17 KRT20 KRT222 KRT23 KRT24 KRT32 KRT6A KRT6B KRT7 KRT75 KRT80 KRTAP13-2 KRTAP5-1 KRTAP5-9 KSR2 L1CAM LAMA1 LARGE2 LBP LCN6 LDB3 LDHD LDLRAD2 LDLRAD3 LEAP2 LEF1 LEMD1 LGALS2 LGALS4 LGALS9B LGALS9C LGI1 LGI3 LGI4 LGR5 LHB LHFPL4 LIF LIFR LILRA4 LILRB5 LIMS2 LINGO4 LIPC LIPG LIPH LIX1 LMNB2 LMO3 LMOD1 LMTK3 LMX1A LOC102724971 LOC105373989 LOC105375112 LOC105376722 LOC728392 LONRF2 LOXL2 LPAR1 LPO LRAT LRFN2 LRFN5 LRIT2 LRP1B LRP2 LRP8 LRRC10B LRRC15 LRRC18 LRRC19 LRRC26 LRRC3B LRRC4B LRRC4C LRRC53 LRRC66 LRRC7 LRRC8E LRRN1 LRRN2 LRRTM1 LRRTM4 LRTM2 LTBP4 LTF LTK LURAP1 LUZP2 LVRN LY6D LY6E LY6G6C LY6G6D LY6G6F LY6G6F-LY6G6D LY6H LY9 LYAR LYG1 LYNX1 LYPD5 LYPD8 LYVE1 LZTS1 LZTS3 MAB21L1 MACC1 MAD2L1 MAFA MAGEA12 MAGEE2 MAL MALL MAMDC2 MAOA MAOB MAP2 MAP3K20 MAP6 MAPK10 MAPK8IP2 MAPT MAS1L MAT1A MATN2 MATN3 MB MBOAT4 MCEMP1 MCHR2 MCIDAS MCM10 MCM2 MCM3 MCM7 MCM8 MCOLN2 MDFI MDH1B MEGF10 MEI1 MELK MEOX2 MEP1A MEP1B MESP2 MEST MET METTL24 MEX3A MFAP2 MFAP4 MFAP5 MFSD2B MGAT4C MGP MIOX MIPOL1 MISFA MKI67 MKRN3 MLPH MLXIPL MMP1 MMP10 MMP11 MMP13 MMP28 MMP3 MMP7 MMRN1 MND1 MOBP MOCS3 MOGAT2 MORN5 MPP2 MPPED2 MPZ MRAP MRGPRX2 MROH6 MROH7 MRTO4 MS4A1 MS4A10 MS4A12 MS4A14 MS4A2 MS4A4A MS4A4E MS4A8 MSTN MSX1 MSX2 MT1A MT1E MT1F MT1G MT1H MT1M MT1X MT2A MTBP MTHFD1L MTMR7 MUC12 MUC5AC MUSK MYADML2 MYBBP1A MYBL2 MYBPC1 MYBPC2 MYC MYCBPAP MYCN MYEOV MYH11 MYH15 MYH4 MYL9 MYLK MYLK2 MYO1A MYO3A MYOC MYOM1 MYOM3 MYOT MYPN MZT1 NAAA NACAD NAMPT NANOGP8 NAP1L2 NAP1L3 NAT2 NBPF1 NCAM1 NCAPD3 NCAPG NCAPG2 NCAPH NCKAP5 NCR1 NDRG2 NDST4 NEBL NECAB1 NECAB2 NEFL NEGR1 NEK2 NELFCD NELL2 NEO1 NEU4 NEURL1 NEURL2 NEUROD1 NEUROG3 NEXMIF NFASC NFE2 NFE2L3 NGB NGFR NHERF4 NHLRC4 NIBAN1 NIBAN3 NICOL1 NIPSNAP3B NKD1 NKD2 NKX2-2 NKX2-3 NKX6-3 NLGN1 NLGN4X NME1 NME2 NMU NOL4 NOLC1 NOP16 NOP2 NOTUM NOVA1 NOX4 NPAS3 NPAS4 NPC1L1 NPFFR1 NPTX1 NPY NPY1R NPY2R NPY4R NPY4R2 NPY5R NQO1 NR0B2 NR1H4 NR3C1 NR3C2 NR5A2 NR6A1 NRAP NRG3 NRN1 NRXN1 NRXN2 NSG2 NT5DC4 NTMT1 NTN1 NTN4 NTRK2 NTRK3 NUDT1 NUDT12 NUF2 NUFIP1 NUGGC NUSAP1 NWD1 NWD2 NXPE1 NXPE2 NXPE4 NXPH3 NXPH4 OBP2B ODAM OGN OIP5 OLFM1 OLFM3 OLR1 OMD ONECUT2 OPRM1 OR10AD1 OR2B2 OR2L13 OR51E2 ORC1 ORC6 OSBPL1A OSM OSR1 OTOA OTOF OTOGL OTOP2 OTOP3 OTUD7A OTX1 OXTR P2RX1 P2RX5 P2RX6 P2RY1 P2RY12 P2RY4 P3H2 P4HA3 PABPC1L PACSIN3 PADI2 PAFAH1B3 PAH PAICS PAK1IP1 PAK5 PAMR1 PANX2 PAPPA2 PAQR4 PARM1 PARPBP PAX5 PBLD PCDH11X PCDH11Y PCDH15 PCDH17 PCDH19 PCDH20 PCDH8 PCDH9 PCDHA12 PCDHA3 PCK1 PCLAF PCOLCE2 PCSK1N PCSK2 PCSK5 PCSK9 PDCD2L PDCD4 PDE1A PDE2A PDE3A PDE4C PDE5A PDE6A PDE6B PDE7B PDE9A PDK4 PDPN PDRG1 PDX1 PDZD4 PDZK1 PDZRN4 PEBP4 PEDS1 PEG3 PENK PER3 PERP PFDN4 PGC PGCKA1 PGLYRP2 PGM5 PGR PHGDH PHGR1 PHLDA1 PHLDA2 PHOX2A PHOX2B PHYHIPL PI16 PIGR PIK3C2G PIMREG PIRT PITX2 PIWIL1 PKD1L2 PKHD1L1 PKIB PKMYT1 PKNOX2 PKP1 PLA2G10 PLA2G2D PLA2G2F PLA2G5 PLAAT2 PLAC8 PLAC9 PLAGL2 PLAU PLCD1 PLCE1 PLCL2 PLCXD3 PLD5 PLEKHG4 PLEKHS1 PLIN1 PLIN2 PLIN4 PLK1 PLN PLP1 PLPP4 PLXNA1 PLXNB3 PMAIP1 PMCH PMP2 PNCK PNLIPRP2 PNO1 PNOC PNPLA3 PNPLA7 POC1A POFUT1 POLD2 POLQ POLR1G POP1 POPDC1 POTEF POU2AF1 POU2AF2 POU2F3 POU3F3 POU5F1B PPA1 PPARGC1A PPAT PPEF1 PPIL1 PPM1H PPP1R12B PPP1R1A PPP1R36 PPP1R3C PPP2R2B PPP2R3A PPRC1 PPY PRAC1 PRAC2 PRAP1 PRC1 PRDM12 PRELP PRIMA1 PRKAA2 PRKACB PRKAR2B PRKDC PRKG2 PRKN PROKR1 PROM2 PROSER1 PRPH PRR11 PRR19 PRR7 PRRT1B PRSS1 PRSS2 PRSS22 PSAT1 PSCA PSMA7 PSRC1 PTCHD1 PTCHD3 PTGDR PTGDR2 PTGER2 PTH1R PTK7 PTN PTP4A3 PTPN20 PTPRCAP PTPRD PTPRH PTPRN PTPRN2 PTPRS PTPRT PTPRZ1 PTTG1 PUS7 PYCR1 PYGM PYY RAB27A RAB37 RAB39B RAB3B RAB3C RAB5IF RAB9B RAC3 RACGAP1 RAD18 RAD51AP1 RAD54B RAD54L RADIL RAE1 RAET1L RASA4B RASD2 RASGEF1C RASGRP2 RASL10B RBFOX1 RBFOX3 RBL1 RBM20 RBM24 RBPMS2 RCAN2 RCSD1 RDH5 RECQL4 REEP6 REG1A REG1B REG3A RELL2 RELN REN REP15 RERGL RET RETNLB RETREG1 RFC3 RFX6 RFX8 RGL3 RGMA RGS11 RGS13 RGS16 RGS22 RGS4 RGS6 RGS9 RHBDL2 RHEX RIBC2 RIC3 RIMBP2 RIMKLA RIMKLB RIMS1 RIMS2 RIMS4 RIPPLY3 RMDN2 RNASE1 RNASE4 RNASEH2A RNF112 RNF125 RNF150 RNF152 RNF17 RNF182 RNF39 RNF43 ROPN1 ROR1 RORB RORC RPGRIP1 RPL10L RPL36A RPP40 RPS4Y1 RRM2 RRP1 RRP12 RRS1 RSPO1 RSPO2 RSPO3 RTEL1 RTKN RTL5 RTN1 RUBCNL RUMY4 RUNDC3B RUNX1 RUVBL1 RXFP1 RXRG RYR1 RYR3 S100A11 S100A2 S100A7 S100A8 S100A9 S100P SAA1 SAA2 SACK1A SACK1C SACK1D SALL2 SALL4 SAMD13 SAPCD2 SAXO5 SBK3 SCARA5 SCD SCEL SCG2 SCG3 SCG5 SCGB2A1 SCGN SCIN SCN11A SCN2B SCN3A SCN3B SCN4A SCN4B SCN7A SCN9A SCNN1B SCNN1G SCRG1 SCUBE1 SCUBE2 SDCBP2 SDK2 SDR16C5 SEC14L5 SECTM1 SELE SELENOP SEMA3D SEMA3E SEMA3G SEMA6A SEMA6D SEMG1 SERPINA4 SERPINA9 SERPINB3 SERPINB5 SERPINB7 SERPINE1 SERPINH1 SETBP1 SETSIP SEZ6L SF3B3 SFRP1 SFRP4 SFTA2 SFTPA2 SGCA SGCG SGO1 SGSM1 SH2D1B SH2D5 SH3GL2 SH3TC2 SHCBP1 SHH SHISA2 SHISA3 SHISA6 SHISA8 SHISA9 SHROOM4 SI SIAE SIAH3 SIDT1 SIGLEC1 SIGLEC11 SIGLEC6 SIGLEC8 SIM2 SIX1 SIX4 SKA1 SKA3 SLAIN1 SLAMF7 SLC10A5 SLC11A1 SLC11A2 SLC13A2 SLC14A1 SLC15A1 SLC15A2 SLC16A12 SLC16A7 SLC16A9 SLC17A4 SLC17A7 SLC17A8 SLC18A1 SLC1A2 SLC22A11 SLC22A17 SLC22A3 SLC25A21 SLC25A34 SLC25A48 SLC26A2 SLC26A3 SLC26A7 SLC27A6 SLC28A2 SLC29A1 SLC2A1 SLC2A10 SLC2A12 SLC2A13 SLC30A10 SLC30A2 SLC30A8 SLC35A1 SLC35D3 SLC35F1 SLC37A2 SLC39A10 SLC47A1 SLC4A10 SLC4A11 SLC4A4 SLC51B SLC5A6 SLC5A7 SLC60A1 SLC6A16 SLC6A19 SLC6A2 SLC6A20 SLC6A4 SLC6A6 SLC7A1 SLC7A11 SLC7A14 SLC7A5 SLC8A2 SLC8A3 SLC9A2 SLC9A9 SLCO1B1 SLCO1B3 SLCO2A1 SLCO4A1 SLCO4C1 SLIT2 SLIT3 SLITRK2 SLITRK3 SLITRK5 SMCO2 SMIM10L2B SMIM14 SMIM31 SMIM32 SMIM33 SMKR1 SMOX SMPDL3A SNAI1 SNAP25 SNAP91 SNCA SNCG SNTB1 SNTG2 SORBS2 SORCS1 SORCS3 SORD SOSTDC1 SOX10 SOX4 SOX8 SOX9 SP5 SP6 SP8 SPAG5 SPARCL1 SPATA25 SPATA31C2 SPATA33 SPC24 SPC25 SPDEF SPHK1 SPHKAP SPIB SPINDOC SPINK2 SPINK5 SPINK9 SPMIP10 SPOCK3 SPON1 SPP1 SPTBN2 SPTBN4 SPTLC3 SPTSSB SRCIN1 SRL SRM SRPX SRPX2 SSBP2 SSC4D SST SSTR1 SSTR2 ST3GAL4 ST6GAL2 ST6GALNAC1 ST6GALNAC2 ST6GALNAC6 ST8SIA3 STAB2 STAP1 STAR STC1 STC2 STIL STK31 STMN2 STMN4 STOX2 STRA6 STRIP2 STUM STX19 STYK1 SULF1 SULT1A1 SULT1A2 SULT1B1 SULT1E1 SULT2B1 SULT4A1 SUSD5 SUV39H1 SV2B SV2C SVOP SYNC SYNE3 SYNGR1 SYNM SYNPO2 SYP SYT10 SYT2 SYT4 SYT5 SYT9 SYTL2 SYTL5 TACC3 TACSTD2 TAFA2 TAGLN3 TARP TASL TBC1D16 TBC1D30 TBX10 TBX15 TBX20 TCEA3 TCEAL2 TCEAL5 TCF21 TCF7 TCFL5 TCL1A TCN1 TCOF1 TDO2 TDP2 TDRD10 TDRP TEAD4 TEDC2 TENM1 TENT5B TENT5C TERT TESC TEX11 TEX30 TEX53 TG TGFBI TGFBR3L TGIF2 TGM2 TGM3 TH THBS2 THRB TICRR TIMD4 TIMELESS TIMP1 TKTL2 TLCD3A TLL1 TLR10 TLR3 TLR5 TLR7 TLX1 TM6SF2 TMCC3 TMEFF2 TMEM100 TMEM108 TMEM132A TMEM132B TMEM132C TMEM132D TMEM151B TMEM158 TMEM171 TMEM179 TMEM200B TMEM201 TMEM220 TMEM225 TMEM236 TMEM252 TMEM253 TMEM255A TMEM35A TMEM37 TMEM41A TMEM59L TMEM61 TMEM63C TMEM72 TMEM74 TMEM97 TMIGD1 TMIGD3 TMOD1 TMPRSS13 TMPRSS3 TMPRSS5 TMPRSS6 TMSB4Y TMT1A TNFRSF10C TNFRSF12A TNFRSF13B TNFRSF13C TNFRSF17 TNFRSF6B TNFSF9 TNNC1 TNNC2 TNR TNS4 TNXB TOMM34 TOMM40 TONSL TOP2A TOX TP53INP2 TPBGL TPH1 TPO TPSAB1 TPSB2 TPSD1 TPSG1 TPX2 TRAIP TRANK1 TRAP1 TREM1 TRHDE TRIB3 TRIM16 TRIM29 TRIM58 TRIM71 TRIM9 TRIP13 TROAP TRPC7 TRPM3 TRPM6 TRPV3 TRPV4 TSLP TSPAN1 TSPAN7 TTBK1 TTI1 TTK TTLL10 TTLL4 TTLL6 TTLL7 TTR TTYH3 TUB TUBAL3 TUBB2B TUBB4A TUSC3 TWIST1 TWNK TXK TXLNB TXNIP TYRO3 UBD UBE2C UBE2QL1 UBE2S UBE2T UBQLNL UCHL1 UCN2 UCN3 UGP2 UGT1A10 UGT1A6 UGT1A8 UGT2A3 UGT2B15 UGT2B7 UHRF1 ULBP1 ULBP2 UNC13C UNC5C UNC5CL UNC5D UNC79 UNC80 UNC93A URB2 USHBP1 USP2 USP51 USP9Y UST UTP4 UTY VARS1 VASH2 VAT1L VEGFA VEGFD VENTX VEPH1 VIP VIPR1 VIPR2 VIT VN1R1 VNN1 VPREB3 VSIG2 VSNL1 VSTM2A VSX1 VWA2 VWA3B VWA5A VWA5B2 VWC2 WDR17 WDR4 WDR43 WDR62 WDR64 WDR72 WDR90 WFDC2 WNT11 WNT2 WNT2B WNT3 WNT5A WNT7B WNT9A WSCD1 WT1 XCL1 XIRP1 XKR4 XKR5 XPO4 XPO5 XRCC2 YPEL4 ZBTB12 ZBTB16 ZBTB7C ZC3HAV1L ZDHHC15 ZEB2 ZFP2 ZFY ZG16 ZIC4 ZIK1 ZMAT4 ZNF132 ZNF135 ZNF229 ZNF239 ZNF257 ZNF280A ZNF334 ZNF367 ZNF385B ZNF415 ZNF418 ZNF43 ZNF471 ZNF483 ZNF536 ZNF540 ZNF568 ZNF578 ZNF610 ZNF625 ZNF626 ZNF662 ZNF676 ZNF695 ZNF726 ZNF728 ZNF750 ZNF793 ZNF878 ZNRF3 ZP3 ZSCAN10 ZSCAN18 ZSCAN23
Column: 41598_2024_71465_MOESM8_ESM.xlsx-Table_S6-gene_id

Genes (1585): A1BG AAMDC AATF ABI3BP ABT1 ACER3 ACOT6 ACOX3 ACSL5 ACTBL2 ACTR3 ACTR3C ACTRT3 ACVR1 ACYP2 ADAM28 ADAMTS16 ADAMTS5 ADAMTS9 ADAMTSL1 ADAMTSL3 ADCY3 ADCY5 ADGB ADGRA3 ADGRB3 ADGRD1 ADGRF3 ADGRG5 ADGRV1 AEBP2 AFAP1 AFDN AFG3L2 AGBL5 AGRN AGT AHI1 AHR AK3 AKAP11 AKR1B1 AKR1C2 AKR1C3 AKR1C4 ALDH1A1 ALDH8A1 ALG1L2 ALMS1 ALPK2 ALX1 AMN1 AMPH ANG ANK1 ANK3 ANKDD1B ANKFY1 ANKMY2 ANKRD26 ANKRD28 ANKRD30B ANKRD36 ANKRD36B ANKRD36C ANKRD44 ANKRD46 ANKRD6 ANKRD9 ANO6 ANXA10 ANXA2R ANXA5 ANXA8 AP1AR AP5M1 APBB2 APP APPBP2 AQP11 AQP2 ARAP2 ARF6 ARFRP1 ARHGAP15 ARHGAP22 ARHGAP28 ARHGEF10 ARHGEF2 ARHGEF38 ARHGEF5 ARHGEF9 ARID1B ARID4A ARL14EP ARL4D ARL8B ARMC5 ARMH4 ARRDC3 ARRDC4 ARSJ ASAH1 ASB4 ASIC2 ASNS ASPRV1 ASPSCR1 ASTN2 ATP10A ATP11B ATP1A1 ATP23 ATP2C2 ATP5IF1 ATP5PO ATP8A1 ATP8B1 ATXN1 ATXN2 ATXN7L3 AVPR1B AXIN2 AZIN1 B3GALT1 B3GALT5 B3GNT6 B4GALT1 BAALC BABAM2 BACC1 BACE2 BACH1 BATF BATF3 BBIP1 BBOX1 BCAR3 BCAS2 BCAS3 BCAT1 BCL11A BCL2L1 BCL2L11 BCL6 BDH1 BDKRB1 BDNF BDP1 BEST3 BFSP2 BHLHE23 BHLHE40 BIN2 BLID BLOC1S5 BLTP1 BLTP2 BLTP3B BMP7 BMP8B BMPER BOK BOLA3 BRD2 BRINP2 BRINP3 BTG1 BTNL2 BUB1B-PAK6 C10orf95 C11orf58 C14orf93 C16orf95 C1RL C2orf69 C3orf85 C5 C5orf34 C6orf62 C8orf34 C9orf72 CA12 CA2 CA3 CA7 CABYR CACNA2D3 CACNA2D4 CACNB2 CADM2 CADM3 CALM2 CALM3 CAMSAP1 CAMTA1 CAPN1 CAPN2 CASZ1 CATIP CAVIN3 CBX4 CBX6 CBY1 CBY2 CC2D2A CCDC102B CCDC112 CCDC15 CCDC18 CCDC180 CCDC198 CCDC25 CCDC32 CCDC33 CCDC54 CCDC7 CCDC71L CCDC88A CCDC91 CCDC92B CCL15 CCL3 CCN6 CCND2 CCNF CCT5 CD177 CD200R1L CD247 CD34 CD37 CD44 CD46 CD48 CD58 CD8B2 CD9 CDADC1 CDC25C CDC37L1 CDC42BPA CDC42EP3 CDH11 CDH13 CDH17 CDH4 CDIP1 CDK5RAP2 CDKN2A CDS1 CEACAM21 CEBPB CELA3A CELF2 CENPK CENPN CENPP CEP135 CEP250 CEP43 CEP72 CERS6 CETN3 CFAP20DC CFAP418 CFAP57 CFAP65 CFAP69 CFAP70 CFLAR CHAF1A CHCHD4 CHD1 CHD2 CHFR CHL1 CHORDC1 CHP1 CHST2 CIBAR1 CIPC CITED2 CKMT2 CLCA1 CLCA4 CLDN23 CLDN9 CLEC18C CLIC5 CLIC6 CLMN CLN8 CMAS CMSS1 CNKSR3 CNOT1 CNOT6 CNOT6L CNPY2 CNTN3 CNTNAP2 CNTROB COMMD3-BMI1 COPG2 CORO1B CPEB1 CPLX2 CPQ CPVL CPXM2 CRACDL CRADD CREB3L1 CREM CROCC CRYBA4 CTAGE1 CTNNBL1 CTSB CTSC CTTNBP2NL CTXN2 CUL1 CXCL17 CYFIP2 CYLD CYP19A1 CYP1B1 CYP4F3 CYREN D2HGDH DACT2 DARS1 DBNDD2 DCHS2 DCP1A DCTN6 DDAH1 DDHD1 DDN DDX10 DDX39B DDX50 DENND3 DGAT2 DGUOK DHRS11 DHRS2 DHRS4 DHRS9 DIAPH2 DIO3 DIPK1B DISC1 DLD DLG5 DLGAP1 DLX6 DMAC1 DMAC2 DMXL1 DNAJA4 DNAJC27 DNAJC3 DNAJC5B DNASE1L3 DNM3 DNMBP DOCK3 DOCK6 DOK6 DPP10 DPP4 DPP6 DPT DPYD DSCAML1 DSG1 DTNB DUSP1 DUSP11 DYM DYNLT2B DYRK1A DYRK2 DZIP3 E2F3 E2F6 EAF1 EBF3 EBLN1 ECHS1 ECI2 EDEM3 EDIL3 EDRF1 EED EFCAB7 EFCAB8 EFL1 EIF2S3B EIF3B EIF4A1 EIF4A3 EIF4B EIF4ENIF1 ELMO1 ELMO2 ELOVL2 EMC3 EML2 EML4 EMP2 ENPP1 ENTPD1 ENTPD3 EOMES EPB41L1 EPB41L3 EPB41L5 EPGN EPHA6 EPM2AIP1 EPS15 ERAP1 ERBIN ERCC5 ERCC6L2 ERF ERICH2 ERMAP ERVMER34-1 ESAM ESR2 ETAA1 ETNK1 EXOC2 EYA4 EZHIP FABP6 FAM110B FAM13A FAM174B FAM204A FAM216B FAM227B FAM228A FAM47E FAM50B FAP FARP1 FARSB FAS FBLN1 FBN1 FBRS FBXL7 FBXO11 FBXO16 FBXO25 FBXO33 FBXW11 FBXW4 FBXW8 FCHO2 FEV FEZF1 FFAR2 FGF2 FGF3 FGGY FHIP1A FIG4 FILIP1L FLG FLRT1 FMNL1 FMNL2 FMO2 FN1 FNDC1 FOLR1 FOXA2 FOXD4L1 FOXD4L6 FOXF1 FOXN2 FOXN3 FOXO1 FOXP1 FOXP4 FPR3 FRG2C FRMD4A FRMD6 FRMD8 FSCB FSHB FSIP2 FXYD6 FYN FZD1 FZD10 FZD4 FZD8 GAB2 GABRA2 GABRD GABRE GALNT18 GALNT8 GARIN1A GASK1B GATAD1 GBP7 GCSAM GDF10 GDNF GHRL GJB3 GJC1 GJC3 GK2 GLI3 GLRA1 GLYATL1 GLYATL1B GMDS GMPR GNAO1 GNAS GNE GNLY GNPNAT1 GOLGA6L9 GOLGA8H GOLGA8N GOLGA8Q GORAB GPC5 GPCPD1 GPR146 GPR155 GPR20 GPR26 GPRC5D GREM2 GRHL1 GRID1 GRIK3 GRIN1 GRIN3A GRM3 GRM7 GSE1 GSK3B GSPT1 GSTK1 GTF2F1 GTF2H1 GYPE H1-1 H2BC13 HACD4 HAND2 HAUS4 HDAC2 HDAC9 HDGFL3 HDHD2 HEATR5A HEBP1 HECW2 HELLS HERC6 HERPUD1 HERPUD2 HEXIM1 HEY1 HHIP HIF1A HIGD1A HILPDA HIVEP1 HK2 HKDC1 HLA-F HM13 HMBOX1 HMGA2 HMGB2 HMGCL HMGCS1 HMSD HNF1A HNMT HNRNPD HOXA11 HOXA13 HOXA3 HOXB13 HOXB6 HOXB9 HOXD1 HOXD3 HPGD HRH4 HRNR HS2ST1 IBA57 IBTK ICE1 ID4 IFITM3 IFT140 IFT57 IFT80 IFTAP IGF1 IGFBP1 IGFL2 IGSF3 IGSF5 IGSF9B IKZF2 IL17B IL17D IL17RA IL18RAP IL1R2 IL2RA IL9R ILRUN INHBA INSIG1 INTS6 INTS9 IQCH IQCM IQCN IRF2 IRF2BP2 IRF8 ISL1 ISY1-RAB43 ITCH ITGA2 ITGA3 ITGA5 ITGA6 ITGA9 ITGB2 ITIH5 ITPR1 JAG1 JAM3 JDP2 JPH1 JUN KANK1 KAZN KBTBD11 KCMF1 KCNA3 KCNA6 KCNAB1 KCNC4 KCNH1 KCNIP1 KCNIP4 KCNJ1 KCNJ15 KCNJ16 KCNMB2 KCNQ1 KCNQ5 KCNRG KCP KCTD12 KCTD5 KDM7A KIAA1217 KIAA2012 KIF13B KIF1C KIF27 KIF2B KIF5B KIF5C KITLG KLF12 KLF17 KLF3 KLF4 KLF6 KLF7 KLHL14 KLHL22 KLHL42 KLRG1 KMT2E KNG1 KNOP1 KNTC1 KRT12 KRT37 KTN1 L3MBTL4 LAMA2 LAMTOR5 LBP LCMT1 LEMD1 LEO1 LGALSL LHFPL6 LIFR LINC02210-CRHR1 LINGO2 LIPI LMF1 LMNB2 LMX1A LOC102724197 LOC102724877 LOC105370706 LOC105375116 LOC107984449 LOC107985876 LOC107987004 LOC112267992 LOXL1 LPIN2 LRATD2 LRCH1 LRIG3 LRMDA LRP1B LRP4 LRRC1 LRRC28 LRRC37A2 LRRC37A3 LRRC3C LRRC55 LRRC58 LRRC61 LRRC75A LRRC8B LRRC8C LRRN2 LSAMP LTA LTN1 LYNX1-SLURP2 LYPD1 LYPLAL1 LYRM4 LYSMD4 LZTFL1 MACC1 MACROD1 MAD1L1 MAF MAFG MAGI1 MAGI2 MAL2 MALRD1 MAP1B MAP3K2 MAP3K4 MAP3K5 MAP4K3 MAP9 MAPK8IP2 MAPKAP1 MAPKAPK5 MARCKS MAST4 MATR3 MBNL1 MCF2L MCF2L2 MCMDC2 MCPH1 MCUR1 MDFIC MDFIC2 MDM2 MED1 MEF2C METTL17 METTL24 METTL4 METTL9 MEX3B MGLL MIB1 MICA MICU2 MIER3 MINPP1 MIPOL1 MKLN1 MLN MMP19 MMP20 MMP27 MNS1 MOGAT2 MORC2 MORN3 MPEG1 MRAP MRGPRF MRGPRX4 MRNIP MRPL20 MRPL23 MRPS30 MRPS6 MRTFB MSANTD2 MSC MSH2 MSH5 MSI2 MSRA MST1 MTHFS MTR MTSS1 MUC20 MUC3A MYBL2 MYC MYH11 MYL12A MYO16 MYO1B MYO1D MYO1G MYO5B MYOZ2 MZF1 N4BP1 NAA11 NAA15 NAPEPLD NAPSA NBAS NBPF10 NBPF11 NBPF12 NBPF20 NBPF6 NCK2 NCKAP5 NCKIPSD NDE1 NDFIP2 NDST3 NDUFA12 NDUFA6 NDUFAF6 NECAB1 NECTIN1 NECTIN3 NEGR1 NEK8 NEMP2 NENF NEU4 NEURL1 NEUROD4 NF1 NFAM1 NFE2L3 NFKB1 NFKBIZ NFYC NINJ2 NIPA1 NIPBL NIPSNAP3A NKAIN3 NKD1 NKD2 NLRP12 NOAZFP NOP58 NOTCH2 NPIPA2 NPIPA5 NPIPB12 NPIPB13 NPIPB4 NPIPB5 NPSR1 NQO2 NR2F1 NR2F2 NR4A2 NRDC NRGN NRP1 NRROS NRSN2 NSMCE1 NT5C1B NT5E NTMT1 NTPCR NUBPL NUDT13 NUDT4 NUP37 NUP50 NUS1 NXPE2 OAT OAZ1 OAZ2 OBSCN ODF2L OMA1 ONECUT2 OR10AD1 OR10G2 OR13A1 OR4F5 OR4F6 OR6M1 OSBP OSBPL8 OSER1 OSGEPL1 OSTF1 OTOL1 OXCT1 OXR1 P4HA1 PACRG PAK1 PANK1 PARD6G PARM1 PAX8 PCBP1 PCDH7 PCDHGA1 PCED1B PCMT1 PCMTD2 PCNX1 PDC PDCD6IP PDE3A PDE6H PDE7B PDGFD PDIK1L PDK1 PDK4 PDP1 PDZK1IP1 PEBP1 PELI2 PELO PEPD PER2 PER3 PFDN5 PGAM2 PGM5 PHACTR3 PHGDH PHLDA1 PI15 PI3 PIGB PIGK PIK3AP1 PIK3CG PIK3R3 PIK3R5 PINX1 PIP4K2B PIRT PITPNC1 PITX2 PKD1L1 PKN2 PKP4 PLCE1 PLCL2 PLEK PLEKHM1 PLEKHM3 PLG PLK1 PLPP2 PLSCR3 PLSCR4 PMEPA1 PNPLA4 POLR1F POLR3K POMGNT2 POMZP3 POPDC3 POTEB2 POTED POTEH POTEM POU2F2 POU5F1 POU5F1B POU6F2 PPARA PPARGC1A PPFIA1 PPIAL4G PPM1A PPP1CB PPP1R14B PPP1R2 PPP1R35 PPP1R3B PPP2R1A PPP2R3A PPP2R5C PPP4R3B PRAC2 PRAG1 PRC1 PRDM10 PRDM16 PRDM8 PRELID3B PRICKLE2 PRKAG2 PRKCQ PRKX PRL PROCR PROP1 PROX1 PRSS22 PRSS3 PRSS55 PRUNE2 PSMA3 PSMD11 PTBP1 PTCH1 PTDSS1 PTGER3 PTGER4 PTGES2 PTP4A1 PTPN9 PTPRB PTPRK PTRHD1 PURA PUS10 PWWP2B PXT1 QRFPR QRSL1 R3HDML RAB18 RAB1B RAB40A RAB4A RABEP1 RABGAP1 RAI14 RALBP1 RALGAPB RALGPS2 RAP1A RARA RASA1 RASAL2 RASGRP1 RASSF6 RB1CC1 RBBP4 RBFA RBM19 RBM33 RBM5 RBPJ RCAN2 RCBTB2 RCC1 RECQL4 REEP3 REP15 RETNLB RFC3 RFTN1 RFX5 RGMB RGPD6 RGS1 RGS13 RGS3 RGS5 RGS6 RGS9 RHBDD3 RHOB RIC1 RIMS2 RIPK2 RIPOR1 RMDN2 RNASEH1 RNASEH2B RNF135 RNF207 RNF32 RNF43 RNFT1 RNPS1 ROBO4 ROR2 RORA RPGRIP1L RPIA RPL10L RPL26L1 RPL37A RPL38 RPLP1 RPP40 RPRM RPTOR RSBN1L RSPO4 RTCA RTEL1 RTKN2 RTL1 RTP5 RUBCNL RYBP S100A10 S100A11 S100P SACK1B SAMD12 SAMD5 SATB1 SATB2 SAXO6 SCAMP1 SCGB1C2 SCIN SCLY SCN3B SCOC SCRG1 SCUBE2 SCYL1 SDAD1 SDHAF3 SDK1 SEC14L1 SEC14L2 SEC14L5 SEC23A SEL1L3 SELENOO SELENOP SELPLG SEMA4G SEMA6A SEMA6B SENP5 SEPSECS SERBP1 SERINC2 SERP2 SERPINB5 SERPINB9 SERTAD4 SESN1 SESN3 SETBP1 SETD1B SETD4 SF3B2 SFXN5 SGMS1 SH2D1B SH3BP4 SH3BP5 SH3GLB1 SH3PXD2A SH3YL1 SHANK2 SHC3 SHISA6 SHPRH SIGLEC10 SIL1 SIM2 SIMC1 SIPA1L1 SIPA1L2 SIRPA SIRT5 SKA1 SLAMF8 SLAMF9 SLC12A2 SLC14A2 SLC16A1 SLC16A9 SLC17A1 SLC18A2 SLC1A3 SLC1A4 SLC22A16 SLC22A4 SLC24A1 SLC25A21 SLC25A36 SLC25A48 SLC26A8 SLC27A6 SLC29A2 SLC2A9 SLC30A1 SLC30A5 SLC30A9 SLC35B3 SLC35F3 SLC35F4 SLC35G2 SLC37A3 SLC38A1 SLC38A2 SLC39A10 SLC39A11 SLC3A2 SLC45A3 SLC4A4 SLC5A7 SLC60A1 SLC6A20 SLC8A1 SLC8A3 SLC9A3 SLC9D1 SLCO2A1 SLCO4A1 SLIT3 SLITRK5 SLX9 SMAD9 SMIM11 SMIM20 SMYD2 SNCA SNCAIP SNRPN SNTB1 SNTB2 SNTG1 SNURF SNX10 SNX16 SNX18 SNX2 SNX27 SNX5 SOD1 SOD2 SORD SOX2 SOX30 SOX4 SOX5 SOX6 SOX9 SP110 SP2 SPARC SPART SPATA31C2 SPATS2L SPDYE6 SPINT1 SPMIP10 SPRED1 SPRED2 SPRY2 SPRY3 SRD5A3 SRGAP2B SRSF5 SSH1 SSX2IP ST6GALNAC2 ST8SIA6 STAB2 STAMBP STARD13 STEAP4 STIM2 STK39 STMN2 STOM STT3B STXBP1 SUCLA2 SUCLG2 SUDS3 SUN2 SYK SYNCRIP SYNE3 SYT1 SYT10 SYT13 SYT2 SYT7 SYT9 SZT2 TAB3 TACR1 TACR3 TAF1A TAFA2 TAPT1 TASP1 TBC1D1 TBC1D14 TBC1D16 TBC1D32 TBC1D4 TBC1D7-LOC100130357 TBCD TBX3 TBXAS1 TCAF1 TCEA3 TCF4 TCIM TCL1B TEAD4 TENM3 TENM4 TENT4A TEX2 TEX9 TFAP2A TFPI TG TGFBR2 TGIF1 TGM2 TGOLN2 THBS1 THEMIS THRB THSD7A TICAM2 TIMELESS TINAGL1 TIPARP TJP1 TLCD4 TLE1 TLK1 TLR10 TLR4 TMC3 TMC5 TMCO5A TMED2 TMED7 TMED7-TICAM2 TMEM117 TMEM131 TMEM135 TMEM154 TMEM161B TMEM174 TMEM176B TMEM196 TMEM230 TMEM242 TMEM252 TMEM272 TMEM44 TMEM72 TMEM9B TMOD2 TMOD3 TMPRSS2 TMPRSS5 TNFRSF10B TNFRSF13B TNFSF13B TNFSF4 TNIK TNIP2 TNS2 TOB1 TOMM20 TOMM7 TOMM70 TOX TPCN1 TPM4 TPRA1 TPT1 TPTEP2-CSNK1E TRABD2B TRAF3IP2 TRAM2 TRAPPC6B TRDMT1 TREH TRERF1 TRIM15 TRIM39 TRIM42 TRIM44 TRIM59 TRMO TRNAU1AP TRPA1 TRPM2 TRPM3 TRPV2 TSBP1 TSHR TSHZ2 TSKU TTC21B TTC23 TTC23L TTC28 TTC32 TTC6 TTC7A TTC7B TTC9 TTN TUBGCP2 TUT4 TXLNB TXNL1 U2SURP UACA UBA6 UBE2E2 UBE2E3 UBE2L5 UBE4A UBQLN2 UBR5 UBTF UCHL3 UCHL5 UGT2B11 UGT8 UMODL1 UNC5C UNC79 URAD USP12 USP13 USP17L2 USP24 USP30 USP47 USP51 UST UTP3 VAMP7 VASH1 VCPKMT VCX3B VEZT VIM VIP VIPR2 VIRMA VIT VLDLR VPREB1 VPS13C VPS37A VPS45 VPS9D1 VRK2 VSTM2A VWA7 WARS2 WASHC1 WDR11 WDR13 WDR4 WDR75 WDR81 WDR88 WLS WWC2 WWOX WWP1 XCL2 XKR4 XKR6 ZBED3 ZBED5 ZBTB37 ZC3H12C ZC3HAV1L ZCCHC7 ZDHHC2 ZDHHC21 ZEB1 ZEB2 ZFAND2A ZFAND5 ZFHX3 ZFP36L1 ZIM2 ZMIZ1 ZMYM1 ZMYM2 ZNF133 ZNF155 ZNF175 ZNF232 ZNF280B ZNF292 ZNF311 ZNF337 ZNF33B ZNF362 ZNF407 ZNF429 ZNF433 ZNF451 ZNF486 ZNF493 ZNF497 ZNF503 ZNF521 ZNF571 ZNF582 ZNF587 ZNF639 ZNF667 ZNF695 ZNF718 ZNF724 ZNF730 ZNF747 ZNF790 ZNF793 ZNF846 ZNF880 ZNF92 ZNFX1 ZNG1B ZNHIT6 ZNRD2 ZNRF1 ZNRF3 ZSCAN2 ZSCAN23 ZSCAN5A ZSWIM4
Column: 41598_2024_71465_MOESM8_ESM.xlsx-Table_S6_2-partnerRNA_gene

Paper: PMC11372121 (part 3 of 5)
